Paper: PMC6544625
Gene lists read by software from the paper's tables and supplementary files (Rummagene). Names were converted to human gene symbols, whatever the organism studied; row order is not kept.

Column: 41368_2019_51_MOESM1_ESM.docx-3-gene
Caption: level was determined by Bonferroni correction for 53 assessed loci (P < 9.4 × **1**)  Supplement material
Genes (5): CELF4, FAM227B, FGF7, GALK2, IL32
